Paper: PMC5342732
Source: Rummagene, which extracts columns of genes from supplementary tables. Genes are given as human symbols even where the study used another organism, and not in the table's order.

Column: oncotarget-07-75176.nxml--Genes
Caption: time of initial resection between the progressors and non-progressors (Figures 2 and 3; Table **4**)  Incidence of genomic alterations in relevant genes potentially associated with risk of progression to muscle-invasive diseaseTERTTP53RB1PIK3CAPTENKMT2D (MLL2)ARID1ACDKN2A/BCCND1 ampFGFR/FGF
Genes (6): PIK3CA, RB1, ARID1A, TERT, TP53, PTEN
